Paper: PMC3677709
Gene lists read by software from the paper's tables and supplementary files (Rummagene). Names were converted to human gene symbols, whatever the organism studied; row order is not kept.

Column: v1.xml-Table_2-Gene
Genes (9): PTPRE, PTGFRN, NOS3, RIPK1, MAPK8IP1, STAT1, GATA3, SOCS3, IGF1R
